Paper: PMC9853197
Gene lists read by software from the paper's tables and supplementary files (Rummagene). Names were converted to human gene symbols, whatever the organism studied; row order is not kept.

Column: fneur-13-1040648.nxml--Unnamed_0
Caption: potassium voltage-gated channels (Kv) (28, 159, 160), or calcium voltage-gated channels (Cav) (30, 161) (**Table 1**)  Overview of common channelopathies in mouse models of epilepsy and SUDEPSCN1ASCN1BSCN8AKCNA1KCNH2KCNQ1CACNA1A
Genes (7): CACNA1A, KCNA1, KCNH2, KCNQ1, SCN1A, SCN1B, SCN8A
